Source: Rummagene, which extracts columns of genes from supplementary tables. Genes are given as human symbols even where the study used another organism, and not in the table's order.

Genes (215): AMER1 APC APC2 APCDD1 AXIN1 AXIN2 BARX1 BCL9 BRD7 BTRC CALCOCO1 CAV1 CBY1 CCDC88C CCN4 CCND1 CCND2 CCND3 CCNY CD24 CDK14 CELSR2 CER1 CHD8 CITED1 CPZ CSNK1A1 CSNK1A1L CSNK1D CSNK1E CSNK1G1 CSNK1G2 CSNK1G3 CSNK2A1 CSNK2A2 CSNK2B CTBP1 CTBP2 CTNNB1 CTNNBIP1 CTNND1 CXXC4 CYLD DAAM1 DACT1 DISC1 DIXDC1 DKK1 DKK2 DKK3 DKK4 DRAXIN DVL1 DVL2 DVL3 EMD EP300 FBXW11 FBXW2 FBXW4 FGF10 FGF4 FGF9 FOSL1 FOXL1 FOXN1 FRAT1 FRAT2 FRZB FSHB FZD1 FZD10 FZD2 FZD3 FZD4 FZD5 FZD6 FZD7 FZD8 FZD9 GLI3 GPC4 GRB10 GSC GSK3A GSK3B HBP1 HHEX HMGXB4 HNF1A INVS JUN JUP KLHL12 KREMEN1 KREMEN2 LATS1 LATS2 LDB1 LECT2 LEF1 LRP1 LRP5 LRP6 LRRFIP2 LZTS2 MACF1 MAP3K7 MBD2 MCC MDFI MDFIC MED12 MESD MESP1 MITF MMP7 MYC NDP NHERF1 NKD1 NKD2 NKX2-5 NLK NXN PFDN5 PIAS4 PITX2 PLPP3 PORCN POU5F1 PPARD PPM1A PPP2CA PPP2R1A PROP1 PSEN1 PTEN PTPA PTPRU PYGO1 PYGO2 RARG RHOU RNF138 ROR2 RSPO1 RSPO2 RSPO3 RSPO4 RYK SALL1 SDC1 SENP2 SFRP1 SFRP2 SFRP4 SFRP5 SIAH2 SIX3 SMAD3 SMAD4 SOST SOSTDC1 SOX17 SOX2 SOX4 SOX7 STK11 STK3 STK4 STRN TAX1BP3 TBL1X TBL1XR1 TBXT TCF3 TCF7 TCF7L1 TCF7L2 TGFB1I1 TLE1 TLE2 TLE3 TLE4 TLE5 TNIK TSC2 UBE2B UGP2 WIF1 WLS WNT1 WNT10A WNT10B WNT11 WNT16 WNT2 WNT2B WNT3 WNT3A WNT4 WNT5A WNT5B WNT6 WNT7A WNT7B WNT8A WNT8B WNT9A WNT9B WWOX ZBTB33 ZEB2 ZRANB1
Column: pone.0041616.s005.xls-Feuil1-Wnt
Caption: in databases, we established lists of genes for pathways potentially related to heart development (**Table S5**)  List of genes involved in pathways associated with heart morphogenesis.(XLS)  Click here for additional data file

Genes (78): BMP2 BMP4 BMP5 BMP6 BMP7 BMP8A BMP8B BTRC CRIM1 CSNK1A1 CSNK1A1L CSNK1D CSNK1E CSNK1G1 CSNK1G2 CSNK1G3 CTNNB1 DHH DISP1 DISP2 DISP3 FBXW11 FGF9 FKBP8 GAS1 GLI1 GLI2 GLI3 GLI4 GREM1 GSK3B HHAT HHIP IHH KCTD11 KIF27 KIF3A LRP2 MAPK1 NPC1 NPC1L1 PRKACA PRKACB PRKACG PRKX PTCH1 PTCH2 PTCHD1 PTCHD3 PTCHD4 RAB23 SHH SMO STIL STK36 SUFU WIF1 WNT1 WNT10A WNT10B WNT11 WNT16 WNT2 WNT2B WNT3 WNT3A WNT4 WNT5A WNT5B WNT6 WNT7A WNT7B WNT8A WNT8B WNT9A WNT9B ZIC1 ZIC2
Column: pone.0041616.s005.xls-Feuil1-hedgehog

Genes (84): ADGRB1 AKT1 ANGPT1 ANGPT2 ANGPTL3 ANGPTL4 ANPEP CCL11 CCL2 CDH5 CNMD COL18A1 COL4A3 CXCL1 CXCL10 CXCL3 CXCL5 CXCL6 CXCL8 CXCL9 EFNA1 EFNA3 EFNB2 EGF ENG EPHB4 EREG FGF1 FGF2 FGFR3 FLT1 HAND2 HGF HIF1A HPSE ID1 ID3 IFNA1 IFNB1 IFNG IGF1 IL1B IL6 ITGAV ITGB3 JAG1 KDR LAMA5 LEP MDK MMP2 MMP9 NOTCH4 NRP1 NRP2 PDGFA PECAM1 PF4 PGF PLAU PLG PLXDC1 PROK2 PTGS1 S1PR1 SERPINF1 SPHK1 STAB1 TEK TGFA TGFB1 TGFB2 TGFBR1 THBS1 THBS2 TIMP1 TIMP2 TIMP3 TNF TNFAIP2 TYMP VEGFA VEGFC VEGFD
Column: pone.0041616.s005.xls-Feuil1-angiogenesis-cardiogenesis

Genes (22): ACTG1 ALDOC AUTS2 CACYBP CNN2 DTYMK DYNLT3 ENO2 GART HPRT1 IFNAR1 NQO1 OFD1 PDIA4 PIGP PLTP POLR2A RPL10A TNFAIP2 TTC3 TUBB2B VPS26C
Column: pone.0041616.s003.xls-Feuil1-Unnamed_0
Caption: in heart development, and genes from clusters on HSA21 (oligonucleotide sequences are listed in **Table S3**)  Oligonucleotide sequences for qRTPCR. Gene nomenclature.(XLS)  Click here for additional data file

Genes (765): A4GALT AAAS AARS2 ABCC4 ABCF1 ABCF2 ABHD10 ABHD2 ACKR3 AGPAT4 AGTPBP1 AHR ALCAM ALDH16A1 ALDH9A1 ALKBH3 ALKBH6 ANAPC10 ANAPC4 ANKFY1 ANKRA2 ANKRD13C ANKRD17 ANKRD26 ANKRD30B ANKRD46 ANKRD49 ANXA11 ANXA2 AP1B1 AP1G1 AP1M1 AP2B1 AP3M1 AP4B1 APH1A APIP APOM ARFGAP2 ARHGAP1 ARHGAP27 ARHGAP33 ARID3B ARIH2 ARMC8 ARMCX5 ASCC2 ASCC3 ASF1B ASPSCR1 ATAD1 ATF6B ATP2A3 ATP6V0E2 AUTS2 B3GALNT2 B4GALT6 B4GALT7 BAG6 BAIAP2L1 BAP1 BARD1 BASP1 BBS4 BBS9 BCL2L1 BIRC2 BIRC3 BIVM BMAL1 BMPR2 BNIP1 BRD9 BRSK1 BTBD1 BUB3 BUD23 C2CD5 CABLES2 CALCOCO2 CALML4 CAMK4 CAMSAP2 CAND1 CARHSP1 CASK CBLL1 CCDC12 CCDC77 CCNC CCNG1 CD22 CDC14A CDC27 CDC37 CDC37L1 CDC42EP5 CDCA7 CDIPT CDK5RAP2 CDK8 CDT1 CDV3 CEMIP2 CENATAC CENPB CEP152 CFAP20 CFAP57 CFL1 CHCHD7 CHD1L CHD4 CHD8 CHMP5 CHST12 CIB1 CILK1 CIPC CLCF1 CLCN3 CLDND1 CLEC2B CLIP2 CLPP CLPX CMAS CNIH1 CNN2 CNOT4 COASY COLGALT1 COPB1 COPS7B COX7C COXFA4 CPSF1 CSE1L CTDSPL2 CTRL CTU1 CUL4B CXCR5 CYB5R2 CYBA CYP27B1 CYTH2 DAP DAP3 DBNL DCAF6 DCLRE1B DCTN5 DDB1 DDX18 DDX27 DDX39A DDX59 DEF6 DENND1A DGCR6L DHTKD1 DHX34 DHX36 DLGAP4 DMAP1 DNAJA2 DNAJC14 DNAJC5 DNAJC8 DNAJC9 DNMT1 DOCK6 DOCK8 DOLPP1 DSE DSTN DTNBP1 DYNC2LI1 DYNLT1 DYNLT3 E2F1 E4F1 EEF1A2 EEF1B2 EEIG2 EGLN1 EIF2A EIF2AK1 EIF2AK4 EIF2B5 EIF2S1 ELAVL1 ELK4 ELOVL5 ELP6 EMD EML3 ENPP4 EP300 EPC1 ERCC3 ERGIC1 ERGIC2 ERO1A ESCO1 EXD2 EXOC8 EXOSC10 EZR F2R FANCG FARS2 FBXL3 FBXL5 FBXW11 FDFT1 FEM1A FEZ1 FEZ2 FGD3 FHL3 FKBP2 FN3KRP FOXM1 FUCA1 FUNDC1 GABARAPL2 GALC GALT GATAD2A GATD1 GBA1 GCAT GEMIN8 GET1 GGPS1 GIMAP2 GLE1 GLRX GMPPB GNA13 GNG2 GNG8 GNPDA2 GOLGA8A GOLM2 GORASP1 GPBP1 GPR132 GPR137B GPR160 GPR183 GPRC5C GPS1 GRPEL1 GRPEL2 GSDMD GSPT2 GSTP1 GTPBP3 GTPBP6 H2AC17 H4C12 HACD4 HAPSTR1 HAUS2 HECTD2 HEXD HGS HINT1 HIRIP3 HNRNPF HOMEZ HP1BP3 HSDL2 HSPA5 HSPBAP1 ICA1 IDI1 IFIH1 IFIT5 IFT38 IGBP1 IGFL3 IL12A IL12RB1 IL23A ILK IMMT ING3 INSIG2 INTS11 IRF5 ITGAV JDP2 JPH4 KANK2 KAT2A KBTBD7 KCNG1 KCTD10 KHSRP KIAA0753 KIDINS220 KIF2A KLHL7 KTI12 LACTB LAMP2 LAMTOR3 LAP3 LARP7 LAS1L LASP1 LDHA LDHB LENG1 LEO1 LHX2 LIAS LIPA LITAF LONRF1 LRRC14 LRRC41 LRRC42 LRRC56 LRRC8A LRRFIP1 LYN MACF1 MADD MAGOH MANEA MAP2K1 MAP3K20 MAP4K2 MAP4K5 MARCHF9 MARVELD2 MAST2 MCCC1 MCOLN2 MED12 MED22 MED23 MED29 MED7 MET MEX3C MFSD2A MIER2 MKRN2 MLKL MLLT6 MPDU1 MRPL37 MRPL44 MRPL55 MRS2 MTCP1 MTG1 MTMR4 MTR NAA35 NAB1 NAP1L5 NARS2 NBL1 NBN NCBP2 NCLN NCR3 NDUFA7 NDUFB11 NDUFS4 NDUFS7 NECAP1 NEK1 NELFE NFATC2IP NFE2L2 NFX1 NIPSNAP2 NKAP NKG7 NME7 NNT NOTCH2 NPDC1 NPEPL1 NPL NPM1 NPR1 NPR2 NQO1 NR2C2 NRAS NRIP3 NSA2 NSMCE3 NSRP1 NT5C NT5C3A NUDCD3 NUDT1 NVL ODF2 OFD1 OPA3 OSBPL7 OSGEP P2RX1 PAF1 PAIP2 PAK1 PANK2 PANK3 PAPSS1 PAQR4 PAQR8 PARD6A PAXIP1 PCBP2 PCMTD1 PCSK7 PCYOX1 PDCD10 PDHX PDIA4 PDK3 PDSS2 PEX10 PEX13 PEX14 PEX2 PHACTR4 PI4KB PIAS4 PIDD1 PIGH PIGP PIGQ PIGS PIGU PIGX PIGY PIK3R2 PILRB PIP5K1B PITPNC1 PKIA PKMYT1 PLA2G4B PLA2G4C PLEKHF2 PLPP6 PLXNA1 PMAIP1 POLE POLE3 POLR2A POLR2C PPCS PPOX PPP1R12A PPP1R16A PPP4C PPP6R3 PRKDC PRNP PRPF18 PRPF19 PSMB10 PSMD13 PSMD8 PSMD9 PSMF1 PSMG2 PTPA PTPN22 PTPRO PTRH2 PUF60 PURA PUS1 PYCARD PYGM QRICH1 QTRT1 R3HDM2 RAB21 RAB28 RAB35 RAB6A RAB9A RABGAP1L RAD9A RAMAC RANBP10 RAP1B RASA1 RBL1 RBM14 RBM18 RBM6 RBMX RCC2 RCN1 RDH11 RDX RECQL RELB RERE REXO1 RFC2 RFWD3 RGS20 RHBDF1 RHOA RHOF RING1 RNF10 RNF115 RNF138 RNF14 RNF157 RNF19B RNF213 RNF8 RNFT2 RNPEP RP9 RPA2 RPL15 RPL24 RPL3 RPL39 RPL7 RPLP2 RPP21 RPS13 RRP8 RSF1 RSPH1 SAE1 SAFB SAMD10 SAR1B SBF1 SC5D SCMH1 SCOC SCRIB SCYL2 SDC1 SDCBP SDF2L1 SEC23B SERINC3 SF3A3 SF3B2 SH3PXD2A SHC1 SHPRH SIPA1L1 SIPA1L3 SIRT7 SKA2 SKP2 SLC12A9 SLC15A2 SLC25A10 SLC25A26 SLC25A28 SLC25A6 SLC2A4RG SLC30A9 SLC33A2 SLC35E3 SLC37A3 SLC38A1 SLC39A8 SLC41A2 SLC7A6OS SLC9A1 SLC9A8 SLMAP SLU7 SLX4 SMARCA5 SMG5 SMNDC1 SMPD1 SNN SNRPB SNRPB2 SNX13 SNX14 SNX15 SP100 SP3 SPATA7 SPEN SPG11 SPHK2 SPIN3 SPTLC2 ST13 STAT5A STAU1 STRADA STRAP SUGP2 SUPT16H SUV39H1 SWAP70 SYT15 TAF6L TAF7 TAOK2 TARBP2 TATDN1 TBC1D19 TBL3 TBPL1 TCEAL1 TCF19 TCFL5 TDG TDP1 TDRD3 TDRD7 TEF TENT2 TESK2 TEX261 TFIP11 TICAM1 TIMELESS TIMM44 TIMM9 TLK1 TM2D3 TMC8 TMCC3 TMEM50B TMEM62 TMEM79 TNFRSF8 TNFRSF9 TNFSF13B TNK2 TNS4 TOMM7 TP53I3 TPCN2 TPD52L2 TRABD TRAF6 TRAIP TRAPPC2L TRAPPC3 TRIM65 TRIOBP TRIP12 TRMT1 TRMT10C TRMT13 TRUB2 TSEN34 TTC3 TTC5 TUBB2B TUBB8 TXLNA TXNL4B UBA7 UBE2M UBE2W UBN1 UBOX5 UBXN2A UEVLD UGGT1 UGP2 UNK UPB1 UPF1 UPF2 UQCRC2 USP48 UVRAG VAMP4 VAMP7 VBP1 VDAC1 VPS16 VPS26C VPS37A VPS37D VPS41 VPS54 VWA8 WASL WDR18 WDR83OS WHR1 WWP2 XRN1 YIPF2 YIPF4 YME1L1 YTHDF2 YWHAG ZBTB21 ZBTB33 ZBTB46 ZCCHC3 ZDHHC13 ZDHHC16 ZDHHC8 ZFAND1 ZFHX3 ZFP37 ZFP64 ZFP82 ZFR ZMYND19 ZNF10 ZNF143 ZNF184 ZNF189 ZNF195 ZNF20 ZNF223 ZNF227 ZNF23 ZNF260 ZNF274 ZNF383 ZNF416 ZNF426 ZNF439 ZNF45 ZNF485 ZNF486 ZNF532 ZNF558 ZNF564 ZNF614 ZNF626 ZNF627 ZNF644 ZNF654 ZNF668 ZNF680 ZNF7 ZNF700 ZNHIT1 ZPR1 ZSCAN32 ZSCAN9 ZSWIM1
Column: pone.0041616.s001.xls-Feuil1-DE_in_AVSD
Caption: ASD+VSD with respect to CHD− (1016); the two groups exhibited a small overlap (119) (**Table S1**)  Differentially expressed genes in LCLs from DS with and without heart defect.(XLS)  Click here for additional data file

Genes (866): ABCA7 ABCB7 ABHD14B ACAP1 ACAT1 ACO2 ACOT4 ACP1 ACTG1 ACTR1B ADAM8 ADAT1 ADGRG5 ADK ADORA2A ADSS2 AGAP3 AGL AGRN AHDC1 AIP AK2 AKAP8L AKNA ALDOC ALG13 ALG14 ALKBH3 AMD1 ANAPC1 ANAPC13 ANKRD10 ANKRD49 ANO9 ANXA11 ANXA2 AP1S1 AP2A1 AP2S1 APBB1IP APOBEC3C APOBEC3F APOC1 ARAF ARAP1 ARHGAP18 ARHGAP30 ARHGAP31 ARHGEF12 ARHGEF2 ARID1A ARID3A ARL5A ARL6IP6 ARMC8 ARMCX6 ARNT ARPC2 ARRDC2 ASB6 ASH2L ATG13 ATG16L2 ATG4A ATG9A ATN1 ATOSB ATP11B ATP1B3 ATP2A2 ATP2C1 ATP5PB AUP1 B3GALNT2 BANP BCCIP BCKDHB BCL2L1 BCL3 BIVM BOD1 BRD3 BRD7 BRD8 BRF1 BRI3 BRMS1 BRWD1 BSG BTF3L4 BZW2 C11orf68 CAB39 CACNA1E CACYBP CALM1 CALML4 CAPN3 CAPRIN1 CARMIL2 CBX7 CCDC14 CCDC22 CCDC32 CCNC CCNK CCT6A CCT7 CD22 CD2AP CD300A CD68 CD70 CD79A CD84 CD86 CDC37L1 CDC42 CDC42SE2 CDCA7 CDK7 CDV3 CDYL CENATAC CENPH CEP290 CERK CERS4 CERS5 CERT1 CFD CHD9 CHI3L2 CHMP1A CHMP2A CIAO3 CIC CLASP1 CLCN6 CLDN12 CLDND1 CLEC2D CLINT1 CLIP2 CLTA CNN2 CNOT12 CNOT3 COA4 COG4 COL9A2 COLGALT1 COMMD1 COMT COPB1 CORO7 COX8A CPNE1 CPNE8 CPSF2 CRADD CRK CRKL CRLF3 CRTAP CRTC2 CRYZL1 CSDE1 CSNK1A1 CSRNP1 CSTB CTNND1 CTSK CTSS CUEDC2 CWC15 CXXC5 CYFIP2 CYP4F3 DARS1 DCAF12 DCAF5 DCK DCP1A DCP2 DDAH2 DDX21 DDX47 DDX59 DEAF1 DENND1A DEPDC1B DGKD DHPS DHRS4L2 DHX15 DHX9 DLD DNAJA2 DNAJA3 DNAJB14 DNAJC7 DNHD1 DOK3 DONSON DPH5 DPM1 DPM2 DPP7 DPP8 DPP9 DRAP1 DTNBP1 DTYMK DUSP12 DUSP3 DUSP8 DVL2 DYNC1I2 DYNC2I1 DYNLRB1 DYRK1B E2F4 EBF1 EBI3 ECD EDC3 EEF1B2 EEIG2 EFNA4 EI24 EIF2B1 EIF3E EIF3J EIF3K EIF5B ELL ELMO1 ELMOD3 ELOC ELP6 EML2 ENO1 ENO2 ENSA EPS15L1 ERCC1 ERCC5 ERMP1 ERO1A ETF1 ETFA ETFB EVL EXOC1 EXOSC1 EXOSC10 FADD FAF1 FAM107B FAM174A FAM86B1 FANCC FASTKD4 FBXO11 FBXO32 FBXW7 FEM1C FEN1 FERMT3 FHIP2B FKBP2 FKBP8 FLT4 FMNL1 FN3KRP FNBP1 FNTB FRMD8 FUBP3 G3BP2 GABPA GAPDH GAR1 GART GATAD1 GBA1 GBGT1 GCAT GDI1 GDPD3 GEMIN4 GHDC GIT1 GLI4 GLIPR1 GLRX2 GNG5 GNRH1 GOLGA1 GORASP1 GOSR2 GPATCH4 GPBP1L1 GPR137B GSK3B GTF2H3 GTF2IRD1 GTSF1 GZF1 H2AC17 H2AC18 H2AC6 H2BC11 H2BC12 H2BC12L H4C14 H4C8 HAUS1 HCCS HCFC1 HCFC1R1 HCN3 HDAC6 HIGD1A HM13 HMBS HMG20A HNRNPA0 HNRNPA1 HNRNPA3 HOXB4 HOXB7 HPS3 HS1BP3 HSPA4 HTATSF1 IARS1 ICAM3 IDE IER5 IFI30 IFI6 IFIH1 IFIT3 IFNAR1 IGFBP4 IK IKBKE IKZF4 IL11RA IL23A IL9R ILK ING3 IRF3 IRF9 ITGA4 ITGAM ITGB2 ITPA ITPK1 ITPR3 JADE2 JMJD1C JOSD1 JUND KATNA1 KBTBD4 KCTD10 KCTD13 KDM2A KDM2B KDM4B KHNYN KIF23 KIF3B KLF12 KLHL17 KLHL23 LGALS9 LMBR1 LNX2 LPAR6 LRFN4 LRRC34 LRRC40 LRRC8A LSS MAD2L1BP MAMDC4 MAN1A1 MAN2B1 MAN2C1 MAP1S MAP7D1 MAPK7 MAPKBP1 MAPRE1 MARCHF6 MBOAT7 MCAT MCL1 MCTS1 MED12 MED15 MED27 MED29 MEGF8 MEPCE MET METTL13 MGST3 MIB2 MICAL1 MICU1 MIER2 MIF MIGA2 MIIP MKLN1 MKNK2 MKRN1 MKRN2 MLH1 MLST8 MLYCD MNDA MORF4L1 MOSPD2 MOXD1 MRFAP1L1 MRPL13 MRPL20 MRPL30 MRPL45 MRPL54 MRPS15 MRPS23 MRRF MSL3 MSMO1 MTA1 MTFP1 MTFR2 MTHFD1L MTM1 MTMR4 MTPN MTRR MTX1 MVD MYCBP2 MYO1G NACA NAPG NAT1 NCOR1 NCOR2 NDUFA11 NDUFB3 NDUFB9 NDUFV2 NEDD8 NELFA NF1 NFAT5 NFKB2 NIFK NIPA2 NME2 NME3 NPC1 NPDC1 NR1H2 NUDT15 NUDT21 NUP188 NUP214 NUP35 NUP98 OAF OAS2 ODF2 OPTN OSTC PABPC1 PAFAH1B1 PAFAH1B2 PAK1 PANK4 PARP16 PARVB PARVG PASK PAXIP1 PCED1A PCGF1 PCGF6 PCMTD1 PCNX2 PDCD10 PDCD6 PDLIM7 PDP1 PDRG1 PDSS2 PECAM1 PEF1 PELP1 PES1 PEX11A PEX14 PEX19 PFKP PGAP6 PGGT1B PHF1 PHF2 PHF20L1 PHF23 PHF5A PHKA2 PIAS1 PIGA PIGM PIGW PIGY PIK3CD PIM3 PIP4K2B PIP5K1C PKD1 PKN1 PLA1A PLA2G4C PLCG1 PLEC PLEKHA3 PLEKHO2 PLTP PLXNA1 PLXNA3 PLXNB1 PLXNB2 PNKP POLDIP3 POLR2C POLR2D POLR2G POLR3H POU2F1 PPARD PPIA PPIAL4A PPIE PPME1 PPOX PPP2R5D PRDX2 PRDX4 PRG2 PRICKLE3 PRKACB PRKDC PRMT2 PRMT3 PRP4K PRPF38A PRR7 PRRC2A PSMA1 PSMB6 PSMC4 PSMD6 PSMD7 PSMD9 PSPC1 PSPH PTBP2 PTER PTK2B PTOV1 PTPN6 PWP1 PWP2 PXMP2 PYGM PYGO2 QRICH1 RAB6A RABL2A RABL2B RACGAP1 RAD51 RAD51C RAE1 RANBP10 RB1 RBM10 RBM15 RBM23 RBM3 RBM4 RBPJ RDH11 RECQL5 RELCH RENBP RFC2 RFC3 RFTN1 RFX1 RGS14 RHOF RHOG RHOT2 RIN3 RIOK1 RIPK1 RMDN1 RNASEH1 RNF166 RNF7 RNPEPL1 RPA1 RPAP1 RPL10A RPL13 RPL24 RPL26L1 RPL29 RPL32 RPL35A RPL36 RPL36AL RPL41 RPL6 RPL7L1 RPL8 RPLP0 RPRD2 RPS15 RPS21 RPS6KA1 RPS7 RRBP1 RRM2 RRM2B RSBN1 RSU1 RUFY1 SAMD1 SAMD4B SC5D SCARB2 SCYL1 SDCBP2 SDHC SEC22A SEC31A SEC31B SELENOW SENP2 SERGEF SERPINH1 SERPINI1 SETDB1 SFI1 SFSWAP SGSM3 SH3BP5L SH3GLB2 SH3KBP1 SIN3B SINHCAF SIT1 SIVA1 SKAP2 SKIC8 SLBP SLC12A2 SLC15A3 SLC25A17 SLC25A23 SLC25A26 SLC25A5 SLC2A11 SLC30A7 SLC33A2 SLC35A3 SLC35H1 SLC37A4 SLC39A6 SLC49A4 SLC67A1 SLC71A1 SLC8A3 SLC9A8 SLF1 SMARCC2 SMPD1 SNRPC SNU13 SNX12 SNX5 SPG11 SPI1 SPTAN1 SPTLC1 SPTLC2 SRC SREBF2 SRI SRP9 SS18L1 ST6GALNAC6 STAM2 STARD10 STARD3 STMN1 STOM STRN3 STUB1 SUFU SUMF1 SUMF2 SUPV3L1 SVBP SYNCRIP TAF2 TAF9 TBC1D10C TBC1D20 TBC1D7 TBCA TBL2 TBP TCF19 TCIRG1 TEF TEX261 TFB2M TFDP1 THOC3 THYN1 TICAM1 TIMELESS TKT TLE5 TMBIM1 TMC6 TMED10 TMEM129 TMEM14A TMEM185A TMEM237 TMEM39B TMEM41A TMEM9 TMPO TNFAIP2 TNFRSF13B TNFRSF13C TNFRSF8 TNIP1 TNIP2 TOE1 TOM1L2 TPCN1 TRAF2 TRAPPC12 TRERF1 TRIOBP TRIP10 TRMU TRPC1 TRPT1 TSC22D3 TSLIG3C TSNAX TSPAN3 TSPAN9 TSPYL1 TTC14 TTC23 TTYH3 TUBA1A TUBB6 TUBG1 TUBGCP2 TUBGCP6 TXNDC5 TYW1 UBAP2L UBB UBE2D3 UBE2E3 UBE2O UBR5 UGT2B11 UNC13D UNC45A UPB1 UPF3B UQCRB USF1 USF2 USP21 USP37 USP48 UTP14A UVSSA UXS1 VAMP1 VAPA VASP VPS26A VPS29 VPS37C WASHC5 WBP2 WDR1 WDR24 WDR4 WNT10A WTAP XAB2 XPNPEP1 XPO4 XRN2 YTHDF2 YWHAB YWHAG ZBTB14 ZBTB32 ZBTB40 ZBTB5 ZC3H12A ZC3H3 ZC3HAV1 ZDHHC24 ZER1 ZFC3H1 ZFP37 ZMYND11 ZNF136 ZNF195 ZNF212 ZNF24 ZNF266 ZNF337 ZNF358 ZNF408 ZNF444 ZNF451 ZNF524 ZNF576 ZNF579 ZNF609 ZNF687 ZNF692 ZNF76 ZNF84 ZNHIT3 ZSCAN9
Column: pone.0041616.s001.xls-Feuil1-DE_in_ASD-VSD

Genes (93): ALKBH3 ANKRD49 ANXA11 ANXA2 ARMC8 B3GALNT2 BCL2L1 BIVM CALML4 CCNC CD22 CDC37L1 CDCA7 CDV3 CENATAC CLDND1 CLIP2 CNN2 COLGALT1 COPB1 DDX59 DENND1A DNAJA2 DTNBP1 EEF1B2 EEIG2 ELP6 ERO1A EXOSC10 FKBP2 FN3KRP GBA1 GCAT GORASP1 GPR137B H2AC17 IFIH1 IL23A ILK ING3 KCTD10 LRRC8A MED12 MED29 MET MIER2 MKRN2 MTMR4 NAT1 NPDC1 ODF2 PAK1 PAXIP1 PCMTD1 PDCD10 PDSS2 PEX14 PIGY PLA2G4C PLXNA1 POLR2C PPOX PRKDC PSMD9 PYGM QRICH1 RAB6A RANBP10 RDH11 RFC2 RHOF RPL24 SC5D SLC25A26 SLC33A2 SLC9A8 SMPD1 SPG11 SPTLC2 TCF19 TEF TEX261 TICAM1 TIMELESS TNFRSF8 TRIOBP UPB1 USP48 YTHDF2 YWHAG ZFP37 ZNF195 ZSCAN9
Column: pone.0041616.s001.xls-Feuil1-DE_in_AVSD_and_ASD-VSD

Genes (254): A4GALT ABCC4 ABCF1 ABCF2 ABHD10 ACKR3 AGTPBP1 ALCAM ANAPC4 ANKRD26 AP1B1 APH1A ARHGAP33 ARMCX5 ASCC2 ASF1B ATP6V0E2 AUTS2 B4GALT6 B4GALT7 BASP1 BCL2L1 BNIP1 BUD23 CALML4 CAND1 CARHSP1 CCNG1 CD22 CDCA7 CDK5RAP2 CDV3 CENPB CFL1 CHD1L CIPC CLCF1 CLDND1 CLPX CNIH1 CNOT4 COASY COXFA4 CTDSPL2 CTU1 CYB5R2 CYBA DCTN5 DNAJA2 DNAJC8 DNAJC9 DNMT1 DOCK8 DSE DSTN DYNC2LI1 EEF1B2 EGLN1 EIF2A EP300 ERGIC2 FARS2 FDFT1 FEZ1 FEZ2 FGD3 FUCA1 FUNDC1 GALC GEMIN8 GET1 GIMAP2 GNG2 GNG8 GPR160 GPR183 GRPEL2 GSDMD GTPBP6 HEXD HGS HNRNPF HP1BP3 HSDL2 HSPA5 HSPBAP1 ICA1 ICE1 IFIT5 IFT38 IGBP1 IL12A IL12RB1 IL23A IMMT INPP5A IRF5 KAT2A KIDINS220 LACTB LAP3 LDHA LDHB LITAF LONRF1 LRRC14 MANEA MAP3K20 MCOLN2 MED22 MEX3C MLLT6 MRPL44 MRPL55 MTCP1 MTMR4 NARS2 NBN NELFE NFX1 NIPSNAP2 NKG7 NME7 NNT NPEPL1 NPM1 NQO1 NR2C2 NSMCE3 NT5C ODF2 OSGEP PAIP2 PAK1 PANK2 PAPSS1 PAQR4 PARD6A PDCD10 PDHX PDSS2 PEX10 PEX13 PIGP PIGX PILRB PKIA PKMYT1 PLA2G4C POLR2C PPCS PRKDC PRPF18 PSMB10 PSMD13 PSMD8 PTPN22 PUS1 QTRT1 RAB21 RAB9A RABGAP1L RAD9A RBM14 RBM18 RCN1 RDH11 RECQL RELB RERE REXO1 RHOF RNF10 RNF14 RNF157 RNF19B RNPEP RP9 RPL39 RPL7 RSPH1 SAE1 SAFB SAR1B SCMH1 SEC23B SERINC3 SF3A3 SH3PXD2A SKP2 SLC25A26 SLC25A28 SLC33A2 SLC35E3 SLC9A1 SLX4 SPATA7 STAT5A STAU1 SUGP2 SUV39H1 TAF6L TAF7 TAOK2 TARBP2 TBPL1 TCFL5 TDP1 TENT2 TESK2 TIMM9 TM2D3 TPCN2 TPD52L2 TRAPPC2L TRAPPC3 TRIOBP TRMT10C TTC3 TUBB TXLNA UBA7 UBXN2A UGP2 UPB1 UPF2 VAMP4 VBP1 VPS26C VPS54 VWA8 WASL WDR74 WHR1 WWP2 YWHAG ZBTB21 ZBTB33 ZCCHC3 ZDHHC8 ZFAND1 ZFHX3 ZFR ZNF143 ZNF189 ZNF20 ZNF260 ZNF45 ZNF558 ZNF614 ZNF626 ZNF680 ZPR1 ZSWIM1
Column: pone.0041616.s002.xls-Feuil1-DE_AVSD_Group_I_A
Caption: expression (ratio interval between 0.95 and 1.05) between CHD+ and controls (Table 1 and **Table S2**)  Classification of differentially expressed genes according to their relative level of expression in CHD+ as compared to CHD.(XLS)  Click here for additional data file

Genes (284): AAAS AARS2 AHR ALDH9A1 ALKBH6 ANAPC10 ANKFY1 ANKRD17 ANKRD30B ANKRD46 ANKRD49 ANXA11 ANXA2 AP1M1 AP2B1 AP3M1 APIP ARFGAP2 ARID3B ARIH2 ASCC3 ASPSCR1 ATAD1 BAG6 BAIAP2L1 BAP1 BBS4 BMPR2 BRD9 BTBD1 BUB3 C2CD5 CABLES2 CAMSAP2 CASK CBLL1 CCDC12 CCNC CDC37 CDT1 CHCHD7 CHD4 CHD8 CHMP5 CHST12 CLCN3 CLPP CMAS CNN2 COLGALT1 COPB1 COPS7B COX7C CPSF1 CSE1L CUL4B DAP3 DBNL DCAF6 DDX18 DGCR6L DHTKD1 DHX34 DHX36 DLGAP4 DMAP1 DNAJC14 DOLPP1 DTNBP1 DYNLT1 DYNLT3 E4F1 EEF1G EIF2AK4 EIF2B5 EIF2S1 ELP6 EMD EML3 EPC1 ERCC3 ERO1A ESCO1 EXD2 EXOSC10 EZR FEM1A FHL3 FKBP2 FN3KRP FOXM1 GABARAPL2 GALT GATAD2A GCAT GGPS1 GLRX GNA13 GNPDA2 GORASP1 GPBP1 GPR132 GPS1 GRPEL1 GSPT2 GSTP1 GTPBP3 H4C12 HACD4 HAPSTR1 HAUS2 HINT1 HIRIP3 IDI1 IFIH1 JDP2 KCTD10 KHSRP KIF2A LAMP2 LAMTOR3 LARP7 LAS1L LEO1 LIAS LIPA LRRC41 LRRC42 LYN MAP2K1 MAP4K2 MAP4K5 MED23 MED29 MED7 MRS2 MTR NAA35 NAB1 NAP1L5 NAT1 NCBP2 NDUFB11 NDUFS4 NDUFS7 NFATC2IP NFE2L2 NPL NRAS NSA2 NSRP1 NT5C3A NUDCD3 NVL OFD1 OSBPL7 PAQR8 PAXIP1 PCBP2 PCMTD1 PCYOX1 PDK3 PEX14 PEX2 PHACTR4 PI4KB PIAS4 PIGH PIGQ PIGS PIGU PIGY PIK3R2 PIP5K1B PLA2G4B PLPP6 PMAIP1 POLE3 PPOX PPP1R12A PPP1R16A PPP6R3 PRNP PTP4A2 PTPA PUF60 PYCARD RAB35 RAB6A RAMAC RANBP10 RAP1B RASA1 RBM6 RCC2 RDX RFWD3 RHOA RING1 RNF115 RNF138 RNF8 RNFT2 RPL24 SC5D SCOC SCRIB SCYL2 SDC1 SHC1 SHPRH SLC12A9 SLC25A10 SLC2A4RG SLC30A9 SLC38A1 SLC39A8 SLMAP SLU7 SMARCA5 SMNDC1 SNRPB SNRPB2 SNX13 SP100 SP3 SPEN SPG11 SPHK2 SPIN3 ST13 STRAP SUPT16H SWAP70 TATDN1 TDG TDRD3 TEF TFIP11 TICAM1 TIMELESS TIMM44 TLK1 TMEM62 TNFRSF8 TNFSF13B TNK2 TOMM7 TRABD TRIP12 TRMT1 TRMT13 TSEN34 TUBB2B UNK UPF1 UQCRC2 USP48 VAMP7 VPS16 VPS37A VPS37D WDR18 WDR83OS YIPF4 YME1L1 YTHDF2 ZDHHC13 ZFP82 ZNF195 ZNF223 ZNF227 ZNF23 ZNF383 ZNF416 ZNF426 ZNF486 ZNF644 ZNF654 ZNF668 ZNF700 ZNHIT1 ZSCAN32 ZSCAN9
Column: pone.0041616.s002.xls-Feuil1-DE_AVSD_Group_I_B

Genes (52): ABCC4 ACKR3 AGTPBP1 B4GALT6 BIRC2 BIRC3 CAND1 CD22 CDIPT CILK1 CIPC DDB1 DDX39A DDX59 DENND1A EIF2A ERGIC1 FEZ2 GEMIN8 GNG2 GPR183 IFIT5 IL12RB1 INPP5A KTI12 LACTB LDHB MCCC1 NBN NECAP1 NME7 NSMCE3 PAIP2 PITPNC1 RAB9A RCN1 RELB RPL15 RPL39 SNN STAT5A TCFL5 UGP2 UPB1 UVRAG VWA8 ZBTB33 ZDHHC16 ZNF20 ZNF558 ZNF614 ZNF627
Column: pone.0041616.s002.xls-Feuil1-DE_AVSD_Group_I_I

Genes (280): ABCA7 ACAP1 ACAT1 ACP1 ACTG1 ADAM8 ADAT1 AGRN AKIP1 AKIRIN1 ALDOC ALG13 AMD1 ANAPC16 AP1S1 APBB1IP APOBEC3C APOBEC3F ARHGAP30 ARID1A ARL5A ARL6IP6 ATG16L2 ATOSB ATP1B3 AUP1 BCCIP BCL2L1 BRMS1 BRWD1 BSG BTF3L4 C17orf58 CACNA1E CACYBP CALM1 CAPRIN1 CBX7 CCDC14 CCT6A CCT7 CD2AP CD68 CD70 CD86 CDCA7 CDV3 CDYL CENATAC CENPH CERK CERT1 CHMP1A CHMP2A CIAO3 CIC CLDND1 CLEC2D CLINT1 CLTA COG4 COPB1 CPNE1 CPSF2 CRK CRTAP CRYZL1 CSNK1A1 CSTB CYFIP2 DCAF12 DDX21 DDX47 DENND1A DGKD DHPS DHRS4L2 DHX9 DNAJB14 DPH5 DUSP12 DUSP3 DYNC1I2 E2F4 EDC3 EEF1B2 EEIG1 EIF1AX EIF3E ELMO1 ELOC ENO2 ERMP1 ERO1A FADD FAF1 FAM174A FASTKD4 FBXW7 FEN1 GNG5 GSKIP H2AC18 H2BC12L HCFC1R1 HIGD1A HM13 HMBS HNRNPA0 HPS3 HSPA4 IFI6 IFIT3 ILRUN IRF3 IRF9 ITGA4 ITGB2 ITPR3 JADE2 JMJD1C KIF23 KLF12 LMBR1 LPAR6 LSS MAD2L1BP MAN2B1 MCTS1 MCU MED27 METTL13 MGST3 MICAL1 MICU1 MLH1 MORF4L1 MOXD1 MRPL13 MRPL30 MRPL45 MRPS15 MRRF MSMO1 MTFR2 MTMR4 MTPN MTRR MTX1 MYO1G NAPG NFKB2 NGDN NUP35 OAF OAS2 ODF2 PAFAH1B1 PAK1 PARVB PASK PCGF1 PCGF6 PDCD10 PDLIM7 PDSS2 PELP1 PES1 PHF5A PIAS2 PIGA PIGM PIM3 PIP5K1C PLEKHO2 PLXNB2 PNKP POLR2C POLR3H PPP2R5D PRDX2 PRMT2 PRPF38A PRRC2A PSMA1 PSMC4 PSPC1 PSPH PTBP2 PTPN6 RAD51C RB1 RBM15 RBM3 RDH11 RELCH RENBP RFC3 RFX1 RHOF RIOK1 RMDN1 RNF7 RPL10A RPL26L1 RPL29 RPL35A RPL36 RPL6 RPL8 RPLP0 RPS21 RPS7 RRP36 RSU1 SCARB2 SEC22A SENP2 SFR1 SGSM3 SKIC8 SLBP SLC12A2 SLC25A5 SLC33A2 SLC35A3 SLC35H1 SLC71A1 SLC8A3 SMARCC2 SNRPC SNU13 SPI1 SRC SRI SS18L1 STMN1 STRN3 STUB1 SYNCRIP TAF2 TBC1D10C TCIRG1 TFDP1 THEM6 TIMELESS TKT TLE5 TMC6 TMED10 TMEM14A TMEM185A TMPO TNFRSF13C TNFRSF8 TRAF2 TRIOBP TSPAN3 TTC23 TTPAL TUBG1 UBB UBR5 UQCRB UVSSA VAMP1 VASP VPS29 WASHC5 WDR1 WNT10A XAB2 YWHAB ZBTB32 ZC3HAV1 ZDHHC24 ZFC3H1 ZNF358 ZNF444 ZNHIT3
Column: pone.0041616.s002.xls-Feuil1-DE_ASD-VSD_Group_I_A

Genes (287): ACO2 ACOT4 ACTR1B ADSS2 AGL AKAP8L AKNA ALG14 ALYREF ANAPC1 ANAPC13 ANKRD10 ANKRD49 ANXA11 ANXA2 AP2S1 ARAP1 ARHGEF2 ARID3A ARMCX6 ASH2L ATG9A ATP11B ATP2C1 ATP5PB ATRAID BCKDHB BORCS7 BRD7 BRD8 BRK1 C1orf122 C8orf33 CCNC CCNK CDC42 CDC42SE2 CLASP1 CLDN12 CNN2 CNST COA4 COL9A2 COLGALT1 COMMD1 COMT COX8A CPNE8 CRADD CRKL CRLF3 CRTC2 CUEDC2 CWC15 CXXC5 CXorf38 DARS1 DCK DCP2 DHX15 DLD DNAJA3 DNAJC7 DOK3 DPM1 DPM2 DPP7 DPP8 DPP9 DTNBP1 DTYMK DVL2 DYNC2I1 DYNLRB1 ECD EI24 EIF2B1 EIF3J EIF3K EIF5B ELL ELP6 ENO1 ENSA EPS15L1 ERCC5 ETFA ETFB EXOSC1 EXOSC10 FAM107B FBXO11 FEM1C FKBP2 FN3KRP FNBP1 FNTB G3BP2 GAPDH GCAT GDI1 GEMIN4 GHDC GLIPR1 GPBP1L1 GSK3B GTF2H3 H2AC6 H2BC11 HAUS1 HCFC1 HDAC6 HNRNPA1 HNRNPA3 HS1BP3 IARS1 IFIH1 IK IL11RA INTS14 ITPA ITPK1 JUND KBTBD4 KCTD10 KCTD13 KHNYN KNSTRN LGALS9 MAN1A1 MAP1S MAPK7 MAPRE1 MBOAT7 MCAT MED29 MIIP MKRN1 MLST8 MOSPD2 MRFAP1L1 MRPL20 MRPL54 MRPS23 MTHFD1L MUL1 MVD MYCBP2 NAT1 NEDD8 NFAT5 NIFK NME2 NUDT15 NUDT21 NUP188 NUP214 OSTC PABPC1 PANK4 PARP16 PARVG PAXIP1 PCMTD1 PDCD6 PDRG1 PEX14 PEX19 PFKP PGAP6 PHF1 PHF2 PHF20L1 PHF23 PHKA2 PIGY PIP4K2B PLCG1 PLEKHA3 PLTP PLXNA3 POLDIP3 POLR2D POLR2G POU2F1 PPIA PPIAL4A PPIE PPME1 PPOX PRG2 PRKDC PSMD6 PSMD7 PTOV1 PWP1 PXMP2 RAB6A RANBP10 RBM10 RBM23 RBM4 RBPJ RECQL5 RFC2 RFTN1 RHOT2 RNASEH1 RPA1 RPAP1 RPL13 RPL24 RPL7L1 RPS6KA1 RRM2 RUFY1 SC5D SDHC SEC31A SFSWAP SH3BP5L SINHCAF SIT1 SKAP2 SLC25A23 SLC30A7 SLC37A4 SLC39A6 SNX5 SPG11 SPTLC1 SRP9 ST6GALNAC6 STARD3 SUMF1 SUMF2 TBC1D7 TBCA TBL2 TBP TEF THOC3 TICAM1 TMEM237 TMEM9 TMUB1 TRMU TSNAX TSPYL1 TTC14 TUBA1A TUBGCP2 TUBGCP6 TYW1 UBAP2L UBE2O UNC45A USF1 USF2 USP21 USP37 USP48 UTP14A UXS1 VPS37C WBP2 WDR43 WTAP XPNPEP1 XPO4 XRN2 YTHDF2 YWHAG ZBTB14 ZBTB40 ZNF136 ZNF195 ZNF212 ZNF266 ZNF337 ZNF451 ZNF524 ZNF576 ZNF609 ZNF692 ZNF76 ZSCAN9
Column: pone.0041616.s002.xls-Feuil1-DE_ASD-VSD_Group_I_B

Genes (32): ADGRG5 ANO9 ATP2A2 BANP CAB39 CD22 CD300A CD79A CDK7 CTSS DCAF5 DONSON EBF1 EVL GART GOSR2 H2BC12 IER5 IFNAR1 INTS3 KDM2B MKNK2 MSL3 MTA1 NELFA SERPINH1 SLC25A17 STARD10 TNFRSF13B TNIP1 TXNDC5 UPB1
Column: pone.0041616.s002.xls-Feuil1-DE_ASD-VSD_Group_II_A

Genes (54): ABCB7 AK2 ARHGAP31 ARMC8 ARPC2 BOD1 BRD3 BRI3 CCDC22 CHD9 CLCN6 CORO7 CSRNP1 DCP1A DDX59 DNAJA2 EBI3 FLT4 GABPA GATAD1 GBA1 GLRX2 GORASP1 IDE IKBKE KIF3B MKLN1 MTFP1 NCOR2 NIPA2 NME3 NPC1 PARP10 PCED1A PEF1 PIAS1 PIK3CD PLA1A PRR7 RAB5IF RHOG RSBN1 SASH3 SERGEF SH3KBP1 STOM TOM1L2 TRAPPC12 TSC22D3 TTYH3 UPF3B WDR4 ZBTB5 ZC3H12A
Column: pone.0041616.s002.xls-Feuil1-DE_ASD-VSD_Group_II_B

Paper: PMC3415405
